Paper: PMC11853217
Source: Rummagene, which extracts columns of genes from supplementary tables. Genes are given as human symbols even where the study used another organism, and not in the table's order.

Column: biomolecules-15-00294.nxml-Table_5-Coefficients
Genes (17): CDH11, CHST10, DCHS2, DOCK2, EPB41L3, FOXF1, GALNT13, GPR158, MEF2D, PPP1R14A, RAMP3, SLC4A11, STX18, TFAP2B, TFAP2C, TMEM215, TRIM29
